Paper: PMC8546338
Source: Rummagene, which extracts columns of genes from supplementary tables. Genes are given as human symbols even where the study used another organism, and not in the table's order.

Column: Table_13.DOCX-3-Abbreviations
Caption: (Mehrabi et al., 2012), which clearly showed 14 chromosomes of diploid WCLT under microscopy (**Supplementary Figure 1**)  Click here for additional data file
Genes (6): FDFT1, FDPS, LSS, MVD, SERPINA3, SQLE
